Paper: PMC10765315
Source: Rummagene, which extracts columns of genes from supplementary tables. Genes are given as human symbols even where the study used another organism, and not in the table's order.

Column: EMS194256.nxml-Table_2-Gene
Genes (6): CD40, CSTB, HSPB1, LGALS3, NPPB, RNASE3

Column: EMS194256-supplement-Supplementary_tables.xlsx-eTable_2-eTable_2_Description_of_Olink_CVD-I_proteins_included_in_the_present_study
Genes (70): ADM, AGRP, CCL2, CCL20, CCL3, CCL4, CD40, CD40LG, CHI3L1, CSF1, CSTB, CTSD, CTSL, CX3CL1, CXCL1, CXCL16, CXCL6, EGF, ESM1, FABP4, FAS, GAL, GDF15, HAVCR1, HGF, IKBKG, IL16, IL18, IL1RN, IL27, IL6, IL6R, ITGB1BP2, KITLG, KLK11, KLK6, LEP, MB, MMP10, MMP12, MMP3, MMP7, MPO, NGF, PAPPA, PDGFB, PECAM1, PLAUR, PRL, PTX3, REN, RETN, RNASE3, S100A12, SELE, SELPLG, SIRT2, SPON1, SRC, TEK, TF, TNFRSF10B, TNFRSF11B, TNFRSF1A, TNFRSF1B, TNFSF10, TNFSF11, TNFSF14, VEGFD, XPNPEP2

Column: EMS194256-supplement-Supplementary_tables.xlsx-eTable_2-Unnamed_2
Genes (90): ADM, AGER, AGRP, CASP8, CCL2, CCL20, CCL3, CCL4, CD40, CD40LG, CHI3L1, CSF1, CSTB, CTSD, CTSL, CX3CL1, CXCL1, CXCL16, CXCL6, CXCL8, DKK1, EGF, ESM1, F2R, F3, FABP4, FAS, FGF23, FST, GAL, GDF15, GH1, HAVCR1, HBEGF, HGF, HSPB1, IKBKG, IL16, IL18, IL1RN, IL27, IL33R, IL6, IL6R, ITGB1BP2, KITLG, KLK11, KLK6, LEP, LGALS3, MB, MMP1, MMP10, MMP12, MMP3, MMP7, MPO, MUC16, NGF, NPPB, OLR1, PAPPA, PDGFB, PECAM1, PGF, PLAT, PLAUR, PRL, PTX3, REN, RETN, RNASE3, S100A12, SELE, SELPLG, SIRT2, SPON1, SRC, TEK, THBD, TNFRSF10B, TNFRSF11B, TNFRSF1A, TNFRSF1B, TNFSF10, TNFSF11, TNFSF14, VEGFA, VEGFD, XPNPEP2

Column: EMS194256-supplement-Supplementary_tables.xlsx-eTable_7-eTable_7_Genetic_variants_included_in_the_genetic_instruments_for_all_proteins_with_valid_cis-pQTLs_n_75
Genes (56): ADM, AGRP, CCL2, CCL20, CCL3, CCL4, CD40, CHI3L1, CSF1, CSTB, CTSD, CTSL, CX3CL1, CXCL1, CXCL16, CXCL6, EGF, ESM1, FABP4, FAS, GAL, GDF15, HAVCR1, IL16, IL18, IL1RN, IL6R, KITLG, KLK11, KLK6, LEP, MMP10, MMP12, MMP3, MMP7, MPO, NGF, PAPPA, PLAUR, PTX3, REN, RETN, RNASE3, S100A12, SELE, SELPLG, SIRT2, SPON1, TEK, TNFRSF10B, TNFRSF11B, TNFRSF1A, TNFRSF1B, TNFSF10, TNFSF11, TNFSF14

Column: EMS194256-supplement-Supplementary_tables.xlsx-eTable_8-eTable_8_Associations_of_genetically_predicted_protein_levels_with_gestational_hypertension_in_primary_cis-MR_analyses; EMS194256-supplement-Supplementary_tables.xlsx-eTable_9-eTable_9_Associations_of_genetically_predicted_protein_levels_with_preeclampsia_in_primary_cis-MR_analyses
Genes (55): ADM, AGRP, CCL2, CCL20, CCL3, CCL4, CD40, CHI3L1, CSF1, CSTB, CTSD, CTSL, CX3CL1, CXCL1, CXCL16, CXCL6, EGF, ESM1, FABP4, FAS, GAL, GDF15, HAVCR1, IL16, IL18, IL1RN, KITLG, KLK11, KLK6, LEP, MMP10, MMP12, MMP3, MMP7, MPO, NGF, PAPPA, PLAUR, PTX3, REN, RETN, RNASE3, S100A12, SELE, SELPLG, SIRT2, SPON1, TEK, TNFRSF10B, TNFRSF11B, TNFRSF1A, TNFRSF1B, TNFSF10, TNFSF11, TNFSF14
